Paper: PMC5560030
Gene lists read by software from the paper's tables and supplementary files (Rummagene). Names were converted to human gene symbols, whatever the organism studied; row order is not kept.

Column: v1.xml-Table_1-Gene
Genes (11): BIRC6, ATRN, KIF5A, DCC, PEAK1, STX12, WDR49, C1QTNF7, CREB3L2, ZSCAN5B, NEK1
